Paper: PMC12639317
Source: Rummagene, which extracts columns of genes from supplementary tables. Genes are given as human symbols even where the study used another organism, and not in the table's order.

Column: mmc2.xlsx-S1-Table_S1_Sequence_of_primers
Genes (14): CDH1, CDKN2B, CLDN3, FABP2, FADS2, GAPDH, GPX1, GPX4, GSR, HSD11B2, IL7R, JAM2, SOD3, TNFSF10

Column: mmc2.xlsx-S3-Table_S3_Differentially_expressed_genes
Genes (422): A1CF, AADAC, ABCA7, ABCB1, ABCB11, ABCC9, ABCG2, ABCG5, ABCG8, ABHD6, ABLIM2, ACE, ACE2, ACSF2, ACSS1, ADA, ADAM19, ADAMTSL3, ADGRG7, ADH1C, AGMAT, AGMO, AHI1, ALDH2, ALDOB, ANGPTL3, ANGPTL4, ANKRD22, ANXA10, APBB2, APOA4, APOB, APOBEC1, AQP11, AQP3, AQP5, AQP8, ARHGAP31, ARHGEF28, ASIC5, ASL, ASPG, ASPN, ATOH1, ATP12A, ATP1B2, ATP6V0A4, AUTS2, B3GNT7, B4GALNT3, BAIAP2L2, BARX2, BCAS1, BMPER, BST1, C1QTNF2, C1S, CA7, CAB39L, CACNA2D3, CAPN8, CAT, CCDC146, CCDC83, CCDC92, CCL22, CCN4, CCNJL, CCR6, CD34, CDA, CDC20, CDCA7, CDH13, CDH26, CDH5, CDHR1, CDHR3, CDK18, CDKN2B, CENPC, CFAP44, CFTR, CH25H, CHEK1, CHRNA10, CHSY1, CIP2A, CISH, CKB, CLCN1, CLCN2, CLCN4, CLDN34, CMKLR1, CMKLR2, CMTM8, COL21A1, COL6A6, COL8A1, COLQ, CPN1, CPNE2, CREB3L3, CTHRC1, CYS1, DAB1, DAB2, DACT2, DBNDD2, DCDC2, DDC, DDX60, DEPTOR, DES, DEXI, DLK2, DMBT1, DNAH10, DNAH3, DOK6, DUOXA2, ECRG4, ECSCR, EDN1, EGR3, ENPP3, ENPP6, ENTPD1, ENTPD8, EPB41L3, EPN3, EPSTI1, ERBB4, ESYT3, EXOC3L4, FABP1, FABP2, FABP6, FADS1, FADS2, FAM221A, FAM3D, FAS, FAT2, FAT3, FBLN1, FBLN5, FEZ1, FGF19, FRMD4A, FST, FSTL3, FYB2, GALNT12, GALNTL6, GAS6, GCC2, GCHFR, GDA, GDNF, GDPD4, GFI1, GHRH, GLOD5, GNAZ, GNG4, GP5, GPR160, GPX7, GSTT2B, GSTZ1, GUCA1B, GYS2, HECW1, HEMK1, HESX1, HEY2, HIC2, HLF, HLX, HNF4A, HPGDS, HRH2, HRH3, HSD11B2, HSD17B2, HSPB2, HSPH1, HTR1F, ID1, IFITM1, IGFBP5, IKZF1, IKZF3, IL15, IL17REL, IL21R, IL7R, IRF8, ITGA2, ITGA9, ITGB3, KBTBD11, KCNIP3, KIF12, KIF27, KLF15, KLF9, KLHDC7A, KLHL10, KPNA2, KY, KYNU, LAMA5, LCAT, LCT, LMO1, LMO2, LPAR4, LRRC10B, MAP2K6, MARCKSL1, MASP1, MBOAT2, MCF2, MDFI, MED15, MEP1B, MGAT4C, MGST2, MKX, MLXIPL, MMEL1, MMRN2, MOV10, MPND, MPZL2, MT-CYB, MT-ND6, MUC2, MXD3, MYH11, MYRFL, MYT1, NAAA, NAT10, NEB, NELL2, NFILZ, NIPAL2, NKAIN3, NLE1, NLGN3, NME3, NOL4, NOS2, NOXO1, NPSR1, NPTX2, NR4A3, NRG2, NTN4, NUDT1, NUDT18, NWD2, OCIAD2, ONECUT2, OTOP3, OTUD1, P2RX7, PALMD, PCDH11X, PCK1, PCSK9, PDE2A, PDE7B, PDZK1, PDZK1IP1, PFKFB3, PI15, PIMREG, PIWIL1, PKD2L1, PLB1, PLEKHG4, PLEKHS1, PMAIP1, PPP1R3B, PPP1R3C, PRG4, PRRX1, PTGFR, PTGS2, PTHLH, PTPN5, PTX3, RAB17, RAB39A, RAMP3, RAPGEF3, RASD1, RB1, RBP2, REM1, RGS20, RIBC2, RIGI, RIPK2, RNF152, RNF213, RSAD2, RUBCNL, RUNX2, SACK1C, SACK1F, SCD, SCNN1A, SCUBE1, SDC3, SEC14L2, SEMA5A, SERPIND1, SGCG, SH3BGR, SH3BP1, SHH, SHQ1, SI, SIDT1, SLC13A1, SLC13A2, SLC16A10, SLC16A5, SLC16A6, SLC16A7, SLC17A8, SLC1A2, SLC22A16, SLC22A3, SLC22A4, SLC25A27, SLC26A1, SLC26A3, SLC26A9, SLC2A2, SLC30A10, SLC35F2, SLC4A10, SLC4A5, SLC51B, SLC5A1, SLC5A8, SLC5A9, SLC67A1, SLC6A12, SLC6A17, SLC7A9, SLC9A3, SLCO2B1, SLIT1, SMIM35, SMIM5, SMLR1, SMOC2, SNAI2, SNX20, SNX22, SORD, SOSTDC1, SP7, SPATA7, SPDEF, SPTBN5, SSTR1, ST6GAL2, STAB2, STAP1, STUM, SULT1C4, SYNGAP1, SYNGR3, TACR1, TAL1, TCF7, TENM3, TERB2, TFCP2L1, TFPI2, TGM2, THBS1, THRB, THSD1, TIAM1, TINAG, TLL1, TLR2, TM6SF1, TMC3, TMEM132D, TMEM40, TMEM82, TMPRSS15, TMPRSS4, TMT1A, TMTC2, TNFSF10, TNFSF8, UPK1B, USH1G, USP18, VAMP1, VEPH1, VTN, VWA2, VWA5B1, WNT6, XDH, XKR9, ZBTB16, ZC3H12D, ZDHHC1

Column: mmc2.xlsx-S7-Table_S7_Information_on_key_differentially_expressed_genes_involved_in_immune_and_metabolism_-_related_KEGG_pathways
Genes (12): CDKN2B, FABP2, FADS2, HPGDS, HSD11B2, HSD17B2, IL7R, MGST2, PCK1, PTGS2, SCD, TNFSF10

Column: mmc2.xlsx-S8-Unnamed_2
Genes (293): AAAS, AADAT, AARSD1, ACADVL, ACAP3, ADK, AGL, AIG1, AKR1A1, ALDH5A1, AMOTL1, AMPD3, ANGPTL4, ANKRD44, ANKRD50, ANLN, ANXA2, APBB1IP, API5, APOA2, APOC3, ARHGAP35, ARL4C, ARNT, ARPC2, ARSJ, ASAH1, ATF3, ATG4C, ATIC, ATP4A, ATP7B, AZGP1, B4GALT1, BAZ2A, BCKDHB, BTBD8, BTF3, BUB1B, BUB3, BZW2, C18orf32, C1S, C2CD2L, C5, CA5A, CABLES1, CARD10, CCK, CCT6B, CD2AP, CD59, CDIN1, CDV3, CEP120, CEP170, CFL1, CHD4, CHIA, CHN1, CKS1B, CLSTN3, CLU, COL1A1, COL2A1, COMMD10, CPT1A, CRYBG2, CSTF2, CTSA, CTSZ, CTTN, CXCL8, CYP3A4, DAP, DDI2, DENND2B, DHRS3, DHX38, DOCK5, DPY30, DSC1, DYNC2H1, EDF1, EFNA1, EGLN3, EIF1, EMILIN2, ENO3, ENSA, EP300, EPHA7, EPS8, EXOC2, FAM32A, FAT1, FERMT1, FGF19, FGGY, FHIP1A, FICD, FOS, FST, GAL, GALNT16, GAPDH, GAPDHS, GATAD2A, GDI2, GFPT2, GLTP, GLUD1, GSN, GSTP1, HACD2, HBA1, HBB, HBE1, HHEX, HMGA2, HMGN2, HMGN3, HMOX2, HNRNPA1, HSPA1A, HSPB8, IFFO2, IFT57, IKZF4, INTS15, IPPK, ITGB3, KAT14, KAT2B, KAT6A, KATNB1, KCNK7, KHSRP, KIF20B, KIF3A, KIF5A, KLHL12, KRT14, KRT27, KRT40, KRT75, KRT77, KRT86, LAMA5, LAMC2, LDHA, LDHB, LEPROT, LEPROTL1, LIMA1, LIMD2, LIN54, LLGL2, LTBP2, MALT1, MAN2B1, MAP3K4, METTL16, MOCS2, MRPS35, MRS2, MT-ND1, MTURN, MYH11, MYO1B, NCAPG, NCEH1, NDRG4, NFYA, NIF3L1, NTPCR, OGN, PAPOLB, PARP3, PCLO, PCNX1, PCSK1, PDE10A, PDIA3, PDLIM4, PHPT1, PKN3, PLBD2, PLCH1, PLIN3, PM20D1, POGZ, POU2F1, PPIA, PPID, PRDX3, PRDX6, PRMT9, PRNP, PSAP, PSMD5, PTDSS1, PWWP2A, PYGO2, RAB43, RASA3, RBPMS2, RBX1, RCC1, RFX1, RFX2, RHOC, RNASEL, RNF114, RPL10, RPS19BP1, RPS8, RSAD1, SAA1, SACK1B, SAMM50, SAP130, SAP30, SCAF4, SCIN, SCYL1, SEC24A, SENP6, SENP7, SIRT6, SLAIN2, SLC12A2, SLC25A14, SLC25A4, SLC26A5, SLC47A1, SMARCC2, SNRPA1, SNX7, SORT1, SOS2, SOSTDC1, SPSB1, SQSTM1, SREBF1, SRGAP1, SRXN1, SULF1, SULT1E1, SUZ12, SVIL, TAB2, TACC1, TAF12, TBC1D8B, TKTL1, TLN1, TMEM147, TMEM185B, TMEM214, TMEM82, TMX4, TNFAIP6, TOGARAM1, TOMM20, TRMU, TSC2, TSC22D4, TSNARE1, TSPAN7, TTC9, TXN, UACA, UBE2Q2, UBN2, UBR5, UHMK1, UQCR10, URI1, VASH1, VCF1, VILL, VIP, VIPAS39, VPS50, WNK4, XDH, YWHAE, ZC3H12A, ZMAT5, ZNF609, ZZEF1, ZZZ3
